Source: Rummagene, which extracts columns of genes from supplementary tables. Genes are given as human symbols even where the study used another organism, and not in the table's order.

Genes (50): ABCC9 AHDC1 AMER1 BRAF CALM2 CHD7 CLTC COL1A1 COL1A2 COL2A1 CTBP1 EFTUD2 FLNB GABRA2 GRIN2B GRM1 KANSL1 KAT6B KCNQ2 KIF11 KMT2A KRT5 LMX1B MAGEL2 MECP2 MID1 MYRF NSD1 PHF6 PTPN11 PURA RAF1 RANBP2 RHOBTB2 RIT1 RPS19 SALL4 SATB2 SCN1A SETBP1 SHOC2 SMARCB1 SMC3 STXBP1 SYNGAP1 TP63 TSC1 TSC2 TUBA1A ZNF462
Column: 41467_2023_36606_MOESM4_ESM.xlsx-Supplementary_Data_1-Unnamed_9
Caption: not present in the parents’ DNA on routine clinical analysis (see Methods; Supplementary Data **1**)  Supplementary Data 1-4

Genes (48): ABCC9 AHDC1 AMER1 BRAF CALM2 CHD7 CLTC COL1A1 COL1A2 COL2A1 CTBP1 EFTUD2 FLNB GABRA2 GRIN2B GRM1 KANSL1 KAT6B KCNQ2 KIF11 KMT2A KRT5 MAGEL2 MECP2 MID1 MYRF NSD1 PHF6 PTPN11 PURA RAF1 RANBP2 RHOBTB2 RIT1 SALL4 SATB2 SCN1A SETBP1 SHOC2 SMARCB1 SMC3 STXBP1 SYNGAP1 TP63 TSC1 TSC2 TUBA1A ZNF462
Column: 41467_2023_36606_MOESM4_ESM.xlsx-Supplementary_Data_2-Unnamed_1
Caption: not present in the parents’ DNA on routine clinical analysis (see Methods; Supplementary Data **1**)  Supplementary Data 1-4

Paper: PMC9932158
